Paper: PMC11505413
Source: Rummagene, which extracts columns of genes from supplementary tables. Genes are given as human symbols even where the study used another organism, and not in the table's order.

Column: biomimetics-09-00595.nxml-Table_4-Unnamed_0
Genes (8): F8, F5, ATP5PF, F10, F9, F3, F2, F7
